Paper: PMC6981198
Source: Rummagene, which extracts columns of genes from supplementary tables. Genes are given as human symbols even where the study used another organism, and not in the table's order.

Column: 41598_2020_Article_57999.nxml--Gene
Caption: We have further analyzed original RNA-seq and ChIP-seq data and selected **1**  ATF3 target genes associated with genetic disordersNRG1AGTPBP1ATG7TRIM2CDK5RAP2TRIM44FOXN3DYRK1ANIPBLPLCB4
Genes (10): AGTPBP1 ATG7 CDK5RAP2 DYRK1A FOXN3 NIPBL NRG1 PLCB4 TRIM2 TRIM44
